Paper: PMC6825210 (part 2 of 2)
Gene lists read by software from the paper's tables and supplementary files (Rummagene). Names were converted to human gene symbols, whatever the organism studied; row order is not kept.

Column: 41598_2019_52388_MOESM6_ESM.xlsx-Bcells-Blood
Caption: genes and expression profiles in each tissue over the course of infection (Supplementary File **6**)  Supplementary File 6
Genes (160): ABCB9 ADAP2 ADCY4 AEBP2 AIF1 AMPD1 ARHGAP29 ARL4C ARSB ASB2 ASPRV1 ATP1B1 ATXN1 AXIN2 BCL3 BGN BUB1B CALCOCO1 CASP4 CCL5 CCR5 CD247 CD28 CD36 CD3G CD6 CD7 CDH5 CDKN2C CEMIP2 CHST2 CHST3 CNGA1 CREG1 CRIP2 CSRP2 CTSB CTSW CXCL10 CXCL9 CYB5R1 CYP27A1 CYTH4 DNAJC15 DSTN EFNA1 EGR1 EMP1 EPSTI1 ERRFI1 ESM1 ETS1 EVI2B F2R FIGNL1 FLT1 FMNL3 FRMD8 FYB1 FYN GADD45G GLRX GNA15 H2AC13 H2AC15 HAVCR2 HMGB2 HSD11B1 HVCN1 ICAM1 ID2 IFIT3 IGFBP4 IGFBP7 IL13RA1 IL18R1 IL2RB IL36R IRF8 KCNK5 KIF11 KIF2C KLRD1 KLRG1 KLRK1 LAG3 LCK MAML2 MKI67 MTHFD2 MYOM1 NCAPD2 NDC80 NHERF1 NIBAN1 NKG7 NRARP NRP1 OSBPL3 P2RY13 P2RY6 PCP4L1 PDE1B PELI2 PHF11 PIK3AP1 PIK3IP1 PLAC8 PLK2 PLOD1 PLVAP PPP3CC PRC1 PRF1 PRKCH PRNP RAMP2 RASGRP4 RAVER2 RGS1 RND3 RNF213 RRM2 S100A6 S1PR4 SASH1 SCUBE3 SDF4 SEMA4B SESN1 SGCB SLA2 SLAMF7 SLAMF8 SP100 SSBP2 STK39 TBX21 TFRC TIE1 TMEM176A TMSB10 TNFRSF18 TNFRSF1B TNFRSF25 TNS3 TOP2A TPD52 TRAFD1 TRPM2 TTC39A UGCG USP24 VAV2 VPREB3 VWA5A VWF ZDHHC23 ZER1 ZFC3H1

Column: 41598_2019_52388_MOESM6_ESM.xlsx-Bcells-Shared
Caption: genes and expression profiles in each tissue over the course of infection (Supplementary File **6**)  Supplementary File 6
Genes (26): AGFG1 ASF1B ASNS AURKA AURKB BIRC5 CDCA2 CDCA8 CST7 GATA3 GIMAP7 ICOS IL18RAP KIF22 LGALS1 MCM3 NCAPH NDUFB6 PBK PLK1 RGS16 STAT1 SYTL3 TCF19 THY1 ZAP70

Column: 41598_2019_52388_MOESM6_ESM.xlsx-CD4_Tcells-Spleen
Caption: genes and expression profiles in each tissue over the course of infection (Supplementary File **6**)  Supplementary File 6
Genes (61): ADAP1 ALDOA ATP2B4 CCL3 CCNA2 CCRL2 CDKN1A CISH CTLA4 CXCR3 CXCR6 DLGAP5 DUSP1 DUSP4 ECT2 FOSL2 FOXM1 FOXP3 GBP6 H1-1 H1-5 H2AC4 H2BC14 H2BC3 H3C1 H4C11 H4C4 H4C6 H4C8 HIP1 HMOX1 HSPA1B IL10 IL12RB1 IL1R2 IL2RA ISG20 ITGAV JAK3 LMNB1 MXD1 NCAPG OAS3 ODC1 PODNL1 PRDM1 PRR11 SLC22A15 SLC39A4 SOCS2 SPP1 STIL STX11 TEX2 TNFRSF9 TPI1 TPX2 TTC39B U2AF1L4 UBE2L6 ZBP1

Column: 41598_2019_52388_MOESM6_ESM.xlsx-CD4_Tcells-Blood
Caption: genes and expression profiles in each tissue over the course of infection (Supplementary File **6**)  Supplementary File 6
Genes (112): ABCB9 AEBP2 AMPD1 ARHGAP29 ARL4C ARSB ASB2 ASF1B ATP10A ATP1B1 ATXN1 AXIN2 BATF BCL3 CAMK2N1 CCL5 CCR5 CD160 CD247 CD28 CD3G CD6 CD7 CHCHD10 CHN2 CHST2 CNGA1 CTSW CXCL10 DUSP6 EGR1 ETS1 F2R FMNL3 FRMD8 FYB1 FYN GAB3 GBP2 GLRX GNA15 GRAMD1B H2AC13 H2AC15 HAVCR2 HMGB2 HSD11B1 ID2 IFIT3 IFNG IGF2BP3 IGFBP4 IL18R1 IL2RB IL36R KIF11 KIF2C KLRG1 LAG3 LCK MAML2 MCM3 MKI67 MTMR3 NAB2 NCAPD2 NHERF1 NIBAN1 NKG7 NOD1 NRP1 OSBPL3 PHF11 PIK3IP1 PLD3 PPM1B PPP3CC PRC1 PRF1 PRKCH PRNP RAB19 RASGRP4 RAVER2 RGS1 RNF213 RRM2 S100A6 S1PR4 SDF4 SEMA4B SESN1 SLA2 SLC16A10 SP100 SSBP2 STK39 SYTL3 TBX21 TCF19 TFRC TMSB10 TNFRSF18 TNFRSF1B TNFRSF25 TNFSF14 TOP2A TUBA1A TULP4 UGCG XCL1 ZER1

Column: 41598_2019_52388_MOESM6_ESM.xlsx-CD4_Tcells-Shared
Caption: genes and expression profiles in each tissue over the course of infection (Supplementary File **6**)  Supplementary File 6
Genes (13): AGFG1 ASNS CST7 GATA3 GIMAP7 ICOS IL18RAP LGALS1 PLK1 RGS16 STAT1 THY1 ZAP70

Column: 41598_2019_52388_MOESM6_ESM.xlsx-CD8_Tcells-Spleen
Caption: genes and expression profiles in each tissue over the course of infection (Supplementary File **6**)  Supplementary File 6
Genes (167): ACSS2 ADAP1 AHCY ANLN ANP32E ANXA2 ARHGAP19 ASPM ATP2B4 BARD1 BRCA1 BRCA2 BRIP1 CAPN2 CASP3 CCL3 CCNA2 CCNE1 CCNE2 CCNF CD68 CDC20 CDC25B CDC25C CDC6 CDCA3 CDCA5 CDCA7 CDKN3 CDT1 CENPF CENPI CENPN CEP55 CHAF1A CHAF1B CHEK1 CIT CKAP2 CKAP2L CKAP5 CKS1B CKS2 CLSPN CPOX CTLA4 CTSD CTSE CXCR3 CXCR6 DAPK2 DBF4 DEK DHFR DLGAP5 DNMT1 DSCC1 DSN1 DUT E2F2 E2F8 ECT2 ESCO2 ESPL1 EZH2 FANCD2 FANCI FANCM FEN1 FHL2 FOXM1 GINS1 GLIPR2 GOLM1 H1-1 H1-5 H2AC4 H2BC14 H2BC3 H2BC9 H3C1 H4C11 H4C4 H4C6 IDH3A IL12RB1 IL2RA INCENP ITGAL ITGAM ITGB1 KCNAB2 KIF14 KIF18A KIF20B KIF23 KLF3 KNTC1 LGALS3 LIG1 LMNB1 LPCAT4 MAD2L1 MCM10 MCM2 MCM4 MCM5 MCM6 MCM7 MELK MLLT3 MTBP MYBL2 NASP NCAPG NCAPG2 NCKAP1 NQO2 NUSAP1 OAS3 PGM2L1 PLK4 POLA2 POLE POLH PPIL1 PRDM1 PRIM1 PRIM2 PRR11 PSAT1 PYCARD RAD51 RAD51AP1 RAD51C RAD54L RFC3 RFC4 RIPK3 RNASEH2B RPA2 RRM1 SHCBP1 SLCO3A1 SMC2 SMPDL3B SPAG5 SPC25 ST3GAL6 STARD10 STIL STMN1 TACC3 TIMELESS TIPIN TPPP3 TPX2 TRIP13 TTC39B TTK TYMS UBE2C UHRF1 WDHD1 ZBTB32 ZDHHC15 ZWILCH

Column: 41598_2019_52388_MOESM6_ESM.xlsx-CD8_Tcells-Blood
Caption: genes and expression profiles in each tissue over the course of infection (Supplementary File **6**)  Supplementary File 6
Genes (117): ADAMTS10 AGFG1 AMPD1 ARL2BP ARL4C ARL6IP5 ARSB ATP1B1 ATP8B2 ATXN1 AXIN2 BUB1B CAMK2N1 CCDC92 CCL5 CCR5 CD160 CD247 CD28 CD3G CD6 CD7 CHST2 CNGA1 COTL1 CTSW CX3CR1 CYTH4 DNAAF10 DNAJC15 EGR1 EMP1 EPSTI1 ERRFI1 ESM1 ETS1 F2R FIGNL1 FMNL3 FRMD8 FYN GAB3 GLRX GNA15 GPX8 GRAMD1B GZMK GZMM H2AC13 H2AC15 HAVCR2 HMGB2 HSD11B1 ID2 IFIT3 IGF2R IGFBP4 IL18R1 IL2RB KCNJ8 KCNK5 KIF11 KIF2C KLRD1 KLRG1 KLRK1 LAG3 LCK LPIN1 MAML2 MKI67 NAB1 NAB2 NCAPD2 NDC80 NHERF1 NKG7 NOD1 NRARP NRP1 OSBPL3 PHF11 PIK3IP1 PLD3 PLEKHA6 POGK PPM1B PPP3CC PRC1 PRF1 PRKCH RAB19 RAVER2 RNF213 RRM2 S100A6 S1PR4 SEMA4A SLA2 SLAMF7 SLC16A10 SNAI3 SP100 STAT1 STK39 STX1A TAF9B TBX21 TFRC THAP3 TNFRSF25 TNFSF14 TOP2A TPST2 UGCG USP24 XCL1

Column: 41598_2019_52388_MOESM6_ESM.xlsx-CD8_Tcells-Shared
Caption: genes and expression profiles in each tissue over the course of infection (Supplementary File **6**)  Supplementary File 6
Genes (27): ASF1B ATP10A AURKA AURKB BIRC5 CDCA2 CDCA8 CENPA CRIP2 CST7 GATA3 GIMAP7 ICOS IFNG IL18RAP KIF22 LGALS1 MCM3 MYO1F NCAPH PBK PFKP PLK1 SYTL3 TCF19 THY1 ZAP70

Column: 41598_2019_52388_MOESM6_ESM.xlsx-gdTcells-Spleen
Caption: genes and expression profiles in each tissue over the course of infection (Supplementary File **6**)  Supplementary File 6
Genes (256): ACOT7 ACSS1 ADK AHCY ALDH7A1 ANLN ANP32E ANXA2 AOAH AQP11 ARHGAP19 ART4 ASPM ATP5IF1 ATP5MC3 BARD1 BRCA1 BRIP1 C1QA C1QB C1QC CAPN1 CASP3 CBX3 CCL24 CCNA2 CCNE1 CCNE2 CCNF CD244 CDC20 CDC25B CDC25C CDC6 CDCA3 CDCA5 CDCA7 CDK4 CDK6 CENPF CENPI CENPN CEP55 CHAF1A CHAF1B CHEK1 CHURC1 CISH CIT CKAP2 CKAP2L CKAP5 CKS1B CKS2 CLSPN COX7A2 CPOX CSF1R CTPS1 CTSE CXCR3 CXCR6 DAPK2 DBF4 DCLK2 DDX19A DHFR DLGAP5 DOK2 DSCC1 DUSP4 DUT E2F2 E2F3 E2F8 ECT2 EEF2K EGR2 ELOVL6 ENPP1 ERH ESCO2 ESPL1 EZH2 FADS2 FANCD2 FANCI FCER1G FDPS FEN1 FHL2 FOXM1 FUT8 GALNT10 GAS2L3 GINS1 GLRX3 GTSE1 H1-1 H1-5 H2AC4 H2AC8 H2AX H2AZ1 H2AZ2 H2BC14 H2BC3 H2BC9 H3C1 H4C11 H4C16 H4C3 H4C4 H4C6 H4C8 HINT1 HSPD1 HSPE1 IL12RB1 IL21 IL2RA IL4 IMPDH2 INCENP ISG20 ITGAL KCNAB2 KCNN4 KIF14 KIF18A KIF20B KIF23 KLHDC2 KNTC1 KPNA2 KRTCAP2 LGALS3 LGALS9 LIG1 LMNB1 LPCAT4 LSM3 MAD2L1 MAGOH MCM10 MCM2 MCM4 MCM5 MCM6 MCM7 MELK MIX23 MLLT3 MNS1 MOSPD3 MPP1 MRPS12 MSH6 MTHFD1 NANOS1 NASP NCAPG NCAPG2 NCKAP1 NDUFA12 NDUFB10 NDUFB9 NME1 NME2 NT5DC2 NUDCD2 NUP43 NUSAP1 OAS3 PDCD5 PDLIM1 PHGDH PLK4 PODNL1 POLA2 POLD2 POLE POLR2F PPA1 PPIL1 PPM1L PPP1R9B PRELID2 PRIM1 PRR11 PSAT1 PSMA2 PSMC1 RAB4A RAD51 RAD51AP1 RAD54L RAN RFC4 RGS12 RGS18 RNASEH2B RPL35 RPS12 RPS21 RPS27L RPS3A RRM1 RTP4 SHCBP1 SHMT2 SLC11A2 SLC29A1 SLC39A6 SLC43A1 SMC2 SMC4 SNRPG SPAG5 SPC24 SPC25 STIL STMN1 SUOX SUSD2 TACC3 TCF12 TFDP1 TIPIN TMEM120B TMEM97 TNFRSF9 TNK2 TPI1 TPX2 TRERF1 TRIM59 TRIP13 TTK TUBG1 TYMS UBE2C UBE2H UBE2S UCK2 UFC1 UHRF1 ULK1 USP18 VDR WDHD1 WEE1 XRCC6 ZDHHC15 ZRANB3 ZWILCH

Column: 41598_2019_52388_MOESM6_ESM.xlsx-gdTcells-Blood
Caption: genes and expression profiles in each tissue over the course of infection (Supplementary File **6**)  Supplementary File 6
Genes (114): ABCB9 ABCC3 ACYP1 ADAMTS10 ADAP2 AGFG1 ANAPC13 ARL4C ARSB ASB2 ATP1B1 ATP5MG AXIN2 BUB1B CCL5 CCR5 CD160 CD247 CD28 CD3G CD6 CD7 CDKN2C CEMIP2 CHN2 CHST2 CNGA1 CORO7 CREG1 CRIP2 CTSB CTSW CX3CR1 EPSTI1 ETS1 F2R FIGNL1 FRMD8 FYN GAB3 GPR65 GRAMD1B H2AC13 H2AC15 HMGB2 HSD11B1 ID2 IFIT3 IFNG IGF2R IGFBP4 IL18R1 IL2RB ITGAD KIF11 KIF2C KLRD1 KLRK1 LAG3 LCK LCN2 LIMK1 LPIN1 MAML2 MKI67 MYO1F NCAPD2 NDC80 NDUFA2 NHERF1 NIBAN1 NKG7 NOD1 NR1H3 NRARP OSBPL3 P2RY13 PHF11 PIK3IP1 PLAC8 PLD3 PPP3CC PRC1 PRF1 PRKCH RAB19 RAVER2 REXO2 RNF213 RRM2 S100A6 S1PR4 SASH1 SEMA4A SEMA4B SESN1 SLA2 SLAMF7 SLC16A10 SLC38A1 SNAI3 SSBP2 STK39 TBX21 TFRC TMEM176A TNFRSF25 TNFSF14 TOP2A TPST2 TRPM2 UGCG XCL1 ZMYM3

Column: 41598_2019_52388_MOESM6_ESM.xlsx-gdTcells-Shared
Caption: genes and expression profiles in each tissue over the course of infection (Supplementary File **6**)  Supplementary File 6
Genes (31): ASF1B ASNS AURKA AURKB BIRC5 CDCA2 CDCA8 CENPA COX6A1 COX6B1 CST7 GATA3 GIMAP7 GSTP1 ICOS IGF2BP3 IL18RAP KIF22 LGALS1 MCM3 NCAPH NDUFA1 NDUFB6 PBK PLK1 RPA3 SLC14A1 SYTL3 TCF19 THY1 ZAP70

Column: 41598_2019_52388_MOESM6_ESM.xlsx-Granulocytes-Spleen
Caption: genes and expression profiles in each tissue over the course of infection (Supplementary File **6**)  Supplementary File 6
Genes (92): ABTB1 ADRB2 AGPAT4 ALDH3B1 ALOX5 ANXA2 AQP9 ARSG ATF3 ATP6V0A1 BCL2L11 CCL3 CCL4 CCRL2 CD177 CD44 CD68 CEBPB CHI3L1 CLEC4E CPNE2 CSF1R CTSD DUSP1 EMILIN2 F10 FAS FCER1G FOSL2 FPR1 GADD45A GCA GCLM GDA GLIPR2 GRINA HK3 HMOX1 HP IER3 IFITM2 IL1R2 IL1RN ISG20 ITGA5 ITGAM LGALS3 LRG1 LRRC25 MAPKAPK2 MVP MXD1 MYO1D NAMPT NFE2 OAS2 OAS3 OPTN PGD PIK3R6 PLEKHO2 PRDX5 PRKAR2B PTGS1 PTPN1 RAB32 RBM47 RGS18 RSAD2 RTP4 S100A8 SAMD9L SESN2 SFXN5 SLC11A1 SLC22A15 SLC2A6 SLC39A4 SLC7A11 SLPI SMOX SPP1 SRXN1 ST3GAL5 ST3GAL6 STX11 TGFBI TGM2 TNF TNFAIP2 TNFRSF1A UPP1

Column: 41598_2019_52388_MOESM6_ESM.xlsx-Granulocytes-Blood
Caption: genes and expression profiles in each tissue over the course of infection (Supplementary File **6**)  Supplementary File 6
Genes (22): ANKRD22 ASPRV1 CARHSP1 CASP4 CTSB CXCL10 DUSP6 GLRX IFIT3 IL13RA1 LST1 NCF4 P2RY13 PLK2 PRR13 RASGRP4 S100A6 SEMA4A TBC1D23 TNFRSF1B TPD52 TRPM2

Column: 41598_2019_52388_MOESM6_ESM.xlsx-Granulocytes-Shared
Caption: genes and expression profiles in each tissue over the course of infection (Supplementary File **6**)  Supplementary File 6
Genes (7): CREG1 CYB5R1 IL18RAP LCN2 MYO1F NQO1 S100A9

Column: 41598_2019_52388_MOESM6_ESM.xlsx-Myeloid-Spleen
Caption: genes and expression profiles in each tissue over the course of infection (Supplementary File **6**)  Supplementary File 6
Genes (229): ACADL ADAM15 ADAP1 ADRB2 ALDH3B1 ALMS1 ALOX15 ALOX5 ANLN ANPEP AOAH APLP2 AQP9 ARL11 ARL6 ARRDC3 ARSG ASPM ATF3 ATP5IF1 ATP6V0A1 BLVRA C1QA C1QB C1QC CADM3 CASP3 CCDC86 CCL24 CCL3 CCNA2 CCND1 CCRL2 CD177 CD244 CD274 CD44 CD68 CDC42EP3 CDCA5 CDKN1A CEBPB CEP55 CFB CKB CKS1B CKS2 CLCN7 CLEC4E CLIC4 CLN8 CNDP2 CNIH4 COMT CPNE2 CRELD2 CSF1R CSTB CTSA CTSD CTSZ CXCL16 CXCR3 DENND2B DHX58 DLGAP5 DNASE1L1 DOK1 DUSP1 EDNRB EMILIN2 ENPP1 EVI5 F10 F13A1 F7 FAS FCER1G FCGRT FKBP2 FOSL2 FRMD4A FRRS1 FZD7 GABARAPL1 GAS2L3 GAS7 GBP1 GBP5 GCA GDA GDPD1 GFPT1 GLIPR1 GLIPR2 GLRX3 GNA12 GNB4 GPR33 GPX1 GSTO1 GUSB H1-1 H2AC4 H2BC3 H4C6 HINT1 HIP1 HK3 HMGN3 HMOX1 HP HSPA1B HTRA2 IFI30 IFIT2 IFITM2 IGF1 IL1RN IL2RA IMPDH2 IRF4 IRF7 ISCU ITGAM ITSN1 JUN KCTD14 KIF23 LBP LGALS3 LGMN LHFPL2 LRRC25 LYL1 LYVE1 MAPKAPK2 MELK MICAL3 MOSPD1 MPP1 MVP MX1 MX2 MXD1 NCAPG NDUFB10 NET1 NPC2 NQO2 NT5DC2 OAS2 OAS3 OGFRL1 P2RX4 P2RY1 PAM PCGF5 PCYT1A PDCD1LG2 PIK3R6 PKIB PLA2G15 PLEKHM3 PLOD3 PLTP PLXNB2 PON2 PPARG PPT1 PRDM1 PRKAR2B PRR11 PTGS1 RAB32 RAB3IL1 RBM47 RGS18 RNF141 RPL13A RPS21 RPS27L RSAD2 S100A1 S100A8 SAP30 SDC3 SDF2L1 SERINC5 SH3PXD2B SHCBP1 SLAMF9 SLC11A1 SLC2A6 SLC66A3 SLC7A11 SLPI SMPDL3B SNX22 SOCS2 SPINT1 SPIRE1 SPP1 ST3GAL5 STMN1 STX11 SYNGR2 TACC3 TCIRG1 TGFBI TGM2 TLR8 TMEM107 TMEM120B TMEM39A TMOD1 TNFAIP2 TNFRSF9 TPPP3 TPX2 TREM2 TSPAN33 TUBB6 UAP1L1 UBE2L6 USP18 VAMP8 VAT1 WWP1

Column: 41598_2019_52388_MOESM6_ESM.xlsx-Myeloid-Blood
Caption: genes and expression profiles in each tissue over the course of infection (Supplementary File **6**)  Supplementary File 6
Genes (164): ABCB4 ABCB9 ABCC3 ADAP2 AIF1 ANAPC13 ARL4C ARSB ASB2 ASF1B ASPRV1 ATG4C ATP1B1 ATP5MG ATP8A1 ATXN1 AXIN2 BLVRB BUB1B CASP4 CCL5 CCR5 CD160 CD247 CD28 CD36 CD3G CD6 CD7 CDH5 CHN2 CHST2 CLEC4G CRIP2 CST7 CTSB CTSW CX3CR1 CXCL10 CXCL9 CYP27A1 DSTN DUSP6 EGR1 ENPP4 EPS15 EPSTI1 ETS1 EVI2B F2R FFAR2 FIGNL1 FLT1 FMNL3 FRMD8 FYB1 FYN GATA3 GIMAP7 GLRX GNA15 GPC1 GPR65 GRAMD1B GSTM1 HAVCR2 HSD11B1 ICAM1 ICOS ID2 IFIT3 IFNG IGFBP4 IGFBP7 IL13RA1 IL18R1 IL18RAP IL2RB IL36R IRF8 ITGAD KIF11 KIF2C KLRD1 KLRG1 KLRK1 LAG3 LCK LST1 MAML2 MDH2 MINK1 MKI67 MYCBP2 MYOM1 NFKBIB NIBAN1 NKG7 NOD1 NPR2 NR1H3 OSBPL3 P2RY13 P2RY6 PDE1B PHF11 PIK3AP1 PIK3IP1 PLAC8 PLD3 PLK2 PLVAP PPP3CC PRC1 PRF1 PRKCH PRNP PSMB9 PSME2 RASGRP4 RAVER2 RGS1 RIMS3 RND3 RNF213 RRM2 S100A6 S1PR4 SASH1 SCUBE3 SDF4 SLA2 SLAMF7 SLC14A1 SLC16A10 SP100 SQSTM1 SSBP2 STK39 SYTL3 TBX21 TFRC THY1 TMEM176A TMSB10 TNFRSF18 TNFRSF1B TNFRSF25 TNS3 TOP2A TPD52 TRAFD1 TRPM2 TTC39A TUBA1A TUBB2A UGCG VAV2 VWA5A XCL1 ZAP70 ZDHHC23 ZER1 ZFC3H1

Column: 41598_2019_52388_MOESM6_ESM.xlsx-Myeloid-Shared
Caption: genes and expression profiles in each tissue over the course of infection (Supplementary File **6**)  Supplementary File 6
Genes (12): ASNS COX6A1 CREG1 CYB5R1 LCN2 MTHFD2 MYO1F NDUFA1 PBK PLK1 S100A9 SLAMF8

Column: 41598_2019_52388_MOESM6_ESM.xlsx-NK-Spleen
Caption: genes and expression profiles in each tissue over the course of infection (Supplementary File **6**)  Supplementary File 6
Genes (104): ABCG2 ACOT7 ADAP1 ANXA2 AOAH ATP2B4 BRCA1 CAPN2 CCL3 CCL4 CCNA2 CCND3 CCNE2 CD244 CDC6 CDKN1A CHEK1 CHST11 CISH CLEC4E CLIC4 CLSPN CRELD2 CTSD DAPK2 DENND2B DHFR DOK2 E2F2 E2F8 EIF2AK2 EIF2S2 FCER1G FHL2 GAS7 GBP5 GBP6 GCNT1 GPR18 HECTD1 HYOU1 IL10 IL12RB1 IL2RA IRF7 ITGAL ITGAM ITPK1 KNTC1 LGALS3BP LIG1 LPCAT4 LRRC8C LY9 MAPK6 MCM10 MCM2 MCM4 MCM5 MCM7 METTL4 MX2 MXD1 MYC MYD88 NCAPG NCAPG2 OAS3 PICALM PIM1 PLSCR1 PML POLE PRDM1 PRIM1 PTPN12 RAD51 RFC4 RRM1 RRP1B RSAD2 RTP4 SAMD9L SDC3 SMC2 SOAT2 SOCS1 SPP1 SSRP1 ST3GAL6 STIL STX11 TAGLN2 TEX2 TGM2 TIPIN TNFRSF9 TTC39B UHRF1 USP18 USP25 ZBP1 ZBTB32 ZDHHC15

Column: 41598_2019_52388_MOESM6_ESM.xlsx-NK-Blood
Caption: genes and expression profiles in each tissue over the course of infection (Supplementary File **6**)  Supplementary File 6
Genes (96): ADAMTS10 ARL6IP5 ARSB ASB2 ATP1B1 ATP5MG ATP8B2 BCL3 CAMK2N1 CASP4 CCL5 CCR5 CD160 CD247 CD28 CD3G CD7 CEMIP2 CHN2 COX6A1 CTSW CX3CR1 CXCL10 DNAJC15 ENPP4 EPSTI1 ERRFI1 F2R FIGNL1 FYN GAB3 GADD45G GP1BB GPC1 GPR65 GPX8 GRAMD1B GSTM1 GZMK HMGB2 HSD11B1 ICAM1 ID2 IGF2R IL18R1 IL2RB IRF8 ITGAD KCNJ8 KCNK5 KIF11 KLHL6 KLRD1 KLRG1 KLRK1 LAG3 LCK LIMK1 MKI67 NAB1 NDUFA1 NHERF1 NKG7 NOD1 NRARP NUP210 OSBPL3 PIK3AP1 PLD3 POGK PPP3CC PRF1 PRKCH RAB19 RAVER2 RGS1 RIN3 RRM2 S100A6 S1PR4 SDCBP SEMA4A SLA2 SLAMF7 SP100 STK39 TAF9B TBX21 TNFRSF18 TNFRSF1B TNFSF14 TOP2A TPST2 UGCG WBP2 XCL1

Column: 41598_2019_52388_MOESM6_ESM.xlsx-NK-Shared
Caption: genes and expression profiles in each tissue over the course of infection (Supplementary File **6**)  Supplementary File 6
Genes (15): ASF1B CST7 GATA3 GIMAP7 IFNG IL18RAP LGALS1 LPIN1 MCM3 MYO1F PFKP RNF213 SYTL3 THY1 ZAP70
